Gene lists read by software from the paper's tables and supplementary files (Rummagene). Names were converted to human gene symbols, whatever the organism studied; row order is not kept.

Genes (15): ARID1A BAP1 CD274 CDKN2A CSF1R CSMD3 CUL3 EGFR FGFR1 FGFR3 FGFR4 FLT4 FPGT GRB7 RACK1
Column: CAS-110-617-s002.docx-0-AKT2
Caption: have been previously identified as recurrently mutated and/or driver genes for ccRCC25, 26 (Table **S1**)  Click here for additional data file

Genes (15): KDM5C KEAP1 M6PR MSGN1 MTOR MYC NF2 NFE2L2 PBRM1 PDGFRB PIK3CA PIK3CG PTEN RHEB RPL14
Column: CAS-110-617-s002.docx-0-HIF1A
Caption: have been previously identified as recurrently mutated and/or driver genes for ccRCC25, 26 (Table **S1**)  Click here for additional data file

Genes (15): ELOC SETD2 SMARCA2 SMARCA4 SMARCB1 SMARCD2 SORL1 STC2 TET2 TP53 TSC1 TSC2 VEGFB VHL WWC1
Column: CAS-110-617-s002.docx-0-RPS6KA2
Caption: have been previously identified as recurrently mutated and/or driver genes for ccRCC25, 26 (Table **S1**)  Click here for additional data file

Genes (8): BAP1 MTOR NF2 SETD2 TET2 TP53 TSC1 VHL
Column: CAS-110-617-s002.docx-1-Gene; CAS-110-617-s002.docx-3-Unnamed_0
Caption: have been previously identified as recurrently mutated and/or driver genes for ccRCC25, 26 (Table **S1**)  Click here for additional data file

Paper: PMC6361573
